Paper: PMC10940018 (part 7 of 8)
Gene lists read by software from the paper's tables and supplementary files (Rummagene). Names were converted to human gene symbols, whatever the organism studied; row order is not kept.

Column: mmc2.xlsx-Table_S5-Unnamed_57
Genes (2035): A1CF AAAS AAGAB AASDH ABCB8 ABHD12B ABI3 ABL2 ACAA2 ACAD10 ACADL ACBD5 ACOD1 ACOT4 ACOT9 ACOX3 ACP3 ACSF3 ACSM2B ACSS1 ACSS2 ACTG1 ACTL10 ACTRT3 ACVRL1 ADAD1 ADAM20 ADAM29 ADAM30 ADAMTS14 ADAMTS15 ADAMTS16 ADAMTS18 ADAMTS6 ADAMTSL4 ADGRF1 ADGRF4 ADGRG2 ADH1C ADH6 ADI1 ADIRF ADNP2 ADPGK ADPRH ADRB3 AGER AGMAT AGO1 AGR2 AGR3 AGT AIDA AIF1L AIFM2 AIG1 AK9 AKAP19 AKAP7 ALB ALDH1B1 ALG2 ALKBH7 ALPK1 ALPP AMER2 AMOTL1 ANAPC11 ANAPC2 ANGPTL1 ANGPTL3 ANKRD13C ANKRD23 ANKRD24 ANKRD30A ANKRD33 ANKRD54 ANKRD55 ANKS4B ANLN ANO7 ANO9 ANXA2 ANXA2R AP1M2 AP1S2 AP4B1 AP5B1 APCDD1L APCS APLN APOA1 APOA5 APOC2 APOH APOL4 APOM AQP2 AQP4 AQP8 ARC ARG1 ARHGAP11B ARHGAP23 ARHGAP28 ARHGEF16 ARHGEF26 ARHGEF37 ARHGEF5 ARL4A ARL6IP6 ARL9 ARMC3 ARPC4 ARSI ASAH2B ASCL5 ASF1B ASMT ASPDH ASPRV1 ATAD3B ATE1 ATF3 ATOH8 ATP1B4 ATP5MK ATP6V0A4 ATP6V1G3 ATP7A ATXN3 AVPR1A B2M B3GNT7 B3GNT8 B4GALNT3 B4GALT1 BAG2 BAIAP2L1 BANF2 BANP BARHL1 BBS4 BCL2L10 BCL2L12 BCL2L14 BCOR BCORL1 BDKRB1 BDKRB2 BEND3 BEST3 BFSP1 BFSP2 BICDL2 BIK BLOC1S4 BMP15 BMP8A BOC BORCS5 BPIFA2 BPIFB2 BRI3 BRMS1 BRMS1L BTBD17 BTN3A2 BTN3A3 C10orf53 C11orf68 C11orf96 C11orf98 C18orf32 C19orf25 C1GALT1C1L C1QA C1QB C1QC C1QTNF4 C1QTNF5 C1orf105 C1orf122 C1orf226 C1orf94 C20orf141 C20orf144 C20orf173 C20orf96 C21orf91 C2orf68 C2orf69 C2orf81 C3orf49 C3orf70 C4BPA C4orf17 C5 C5orf34 C6 C6orf163 C6orf52 C6orf89 C8orf88 C9 C9orf152 C9orf40 CA13 CABLES2 CACNA1G CACNA1H CACNA2D4 CALHM5 CAMSAP3 CAPN12 CAPN13 CAPN8 CAPNS2 CAPSL CARMIL3 CARNS1 CASP14 CASP5 CASTOR2 CATSPERE CBL CBLN3 CBLN4 CC2D2A CC2D2B CCBE1 CCDC120 CCDC127 CCDC152 CCDC157 CCDC163 CCDC170 CCDC171 CCDC180 CCDC182 CCDC198 CCDC42 CCDC61 CCDC63 CCDC8 CCDC80 CCDC88C CCDC92B CCDC97 CCER1 CCL11 CCL26 CCL28 CCNA1 CCNB2 CCR4 CCRL2 CD163 CD163L1 CD1A CD226 CD276 CD4 CD48 CD5 CD52 CD6 CD7 CD74 CD84 CD86 CD8B CD96 CDC42EP5 CDCA2 CDCA5 CDCA7 CDCA7L CDH3 CDHR3 CDIN1 CDK1 CDK15 CDK3 CDKL1 CDON CEACAM1 CEBPZOS CECR2 CENPH CENPW CEP128 CEP152 CEP250 CEP55 CEP78 CEP85 CEP97 CETN3 CFAP100 CFAP210 CFAP221 CFAP276 CFAP300 CFAP418 CFAP45 CFAP52 CFAP73 CFAP74 CFAP90 CFAP92 CFAP95 CFAP96 CFAP97D1 CFC1 CFHR5 CFL2 CHD1 CHI3L1 CHI3L2 CHML CHRNA2 CHRNA5 CHRNA6 CHRNB1 CHRNB2 CHRNB3 CHST12 CHST14 CHST5 CIB2 CIB4 CIMAP1A CIMAP1D CIMIP2B CIMIP4 CIMIP6 CIP2A CISH CITED4 CKAP2L CLDN10 CLDN11 CLEC12B CLEC14A CLEC4E CLEC4M CLIC2 CLIC5 CLIC6 CLK2 CLMN CLN3 CLN5 CLPB CLPX CLSPN CLTCL1 CLTRN CMIP CMTM1 CMTM2 CMTM4 CMTM7 CNGA3 CNN2 CNN3 CNTLN CNTN4 COL4A4 COL4A6 COMMD6 COMTD1 COPS7B COPS9 COQ8B COX15 COX18 COX20 COX4I2 COX7B2 CPED1 CPN2 CPPED1 CPXM2 CR1L CREB3L1 CRISPLD1 CRX CSF2RB CSKMT CSRNP1 CST5 CST9 CSTF2T CTAG2 CTC1 CTLA4 CTNNA1 CTSE CTXN1 CUL7 CXCL14 CXCL9 CXCR6 CXXC4 CYB561A3 CYB5R5 CYP1A2 CYP26A1 CYP2A7 CYP2B6 CYP2D7 CYP2F1 CYP4A22 CYP4Z1 CYP8B1 CYSTM1 CYYR1 DAO DAPL1 DAW1 DBI DBR1 DCAF4 DCANP1 DCDC2B DCLRE1A DCSTAMP DCUN1D3 DDI1 DDIT4L DDX19B DDX5 DDX54 DEFA3 DEFB103A DEFB103B DEFB118 DEFB119 DEFB121 DENND10 DENND11 DENND2C DENND6B DEPDC1 DERL2 DERL3 DESI2 DHDDS DHRS11 DHRS9 DHTKD1 DIAPH1 DIPK2B DISP2 DISP3 DLK1 DLL3 DLX2 DMAC2L DMKN DMP1 DMRTC2 DMWD DNAAF10 DNAH10 DNAH12 DNAH14 DNAI3 DNAJC14 DNAJC21 DNAJC27 DNAJC5B DNER DOK2 DOK3 DPEP2NB DPH5 DPP9 DPPA4 DPYSL5 DQX1 DRC1 DSC2 DTWD1 DTWD2 DTX1 DUOXA1 DUOXA2 DUSP16 DYNC1LI2 DYNLRB2 E2F1 E2F2 E2F4 E2F7 EARS2 ECM2 ECRG4 ECT2 EDC3 EDDM13 EDIL3 EEF1AKMT1 EFCAB10 EGFLAM EGLN3 EHF EIF2AK2 EIF2S3B EIF4E2 EIPR1 ELAPOR1 ELFN1 ELOA ELOB EMB EMILIN2 EMILIN3 EN2 ENDOV ENPP2 ENPP7 ENTPD3 EP400 EPHA3 EPHA8 EPSTI1 ERCC6 ERH ERICH1 ERICH4 ERLIN2 ERLN ERMARD ERMN ESCO2 ESRRB ETFDH ETFRF1 ETNPPL ETS1 EVA1A EVA1C EVC EVI5L EXD3 EXOC5 EXOSC3 EYA3 F2RL2 FABP7 FAM107B FAM120B FAM181A FAM181B FAM186B FAM187B FAM194C FAM209B FAM20A FAM217A FAM221B FAM222A FAM228B FAM24A FAM3D FAM76A FAM78A FAM78B FAM81B FAM86B1 FAM9C FANCI FANCM FAU FBLIM1 FBLN5 FBLN7 FBN3 FBXO27 FBXO32 FBXO4 FBXO43 FBXO44 FBXO5 FCAR FCHSD1 FCN2 FCN3 FCRL2 FCRL3 FCRLA FDCSP FDX1 FERMT1 FERMT3 FGD4 FGD5 FGF19 FGF4 FGFBP3 FHDC1 FHIP1A FIBCD1 FIBIN FIGN FIZ1 FKBP5 FKBP8 FLYWCH1 FLYWCH2 FMO2 FNDC3B FNTA FOS FOSB FOXN2 FOXP3 FREM1 FRG2 FRMD7 FRMD8 FRMPD1 FRMPD4 FSCB FSIP2 FTHL17 FUCA2 FXYD1 FXYD4 FXYD5 FYB2 FZD2 FZD8 G6PC3 GABRA4 GABRR3 GADD45B GAGE1 GALM GALNT14 GALNT5 GALR1 GAS2L3 GASK1A GASK1B GATAD2A GATD1 GBA3 GBGT1 GBP1 GBP3 GBP4 GCG GCK GCNT2 GCSAM GDF11 GDF3 GEMIN5 GEN1 GFI1B GGT1 GHDC GHRL GHSR GIMAP1 GINS1 GIP GJA5 GJB6 GKN2 GLDN GLIPR1 GLIPR1L1 GLIS1 GLMN GLOD5 GLRA2 GLT1D1 GLTP GLYATL1 GMPPB GNA13 GNB3 GNG2 GNG4 GNGT2 GNLY GOPC GPAT2 GPATCH2 GPBP1L1 GPC3 GPC6 GPHA2 GPHRA GPR132 GPR137 GPR15 GPR15LG GPR173 GPR35 GPR68 GPSM3 GPX2 GRIPAP1 GRPEL2 GSDMC GSTA3 GSTA5 GSTT4 GSX1 GTF2H5 GTPBP8 GTSF1 GUCA1C GUCY2C GUCY2F GZMK H1-3 H1-7 H2AC12 H2AC18 H2AC19 H2AC25 H2AJ H2BC14 H6PD HACD4 HAPLN1 HAPLN3 HARBI1 HAS3 HASPIN HBA1 HBA2 HBB HBD HBE1 HBG2 HCAR3 HDGFL1 HDIP1 HELLS HEPACAM HEPACAM2 HEPN1 HES5 HES7 HEXIM2 HHATL HHLA1 HINT3 HJURP HJV HLA-A HLA-B HLA-C HLA-DMB HLA-DOA HLA-DOB HLA-DRA HLA-DRB1 HLA-E HLA-F HLA-G HLCS HMCN2 HMGCL HMGCS2 HNF1A HOGA1 HOMEZ HORMAD2 HOXC9 HOXD8 HPS6 HPSE2 HPX HS3ST5 HSD17B11 HSFX4 HSFY1 HSFY2 HSPA12B HSPA14 HSPB9 HTD2 HTRA3 HYKK ICE2 IDI2 IFI27 IFIT1 IFIT2 IFIT3 IFIT5 IFITM1 IFITM2 IFNA1 IFNA17 IFT172 IFT22 IGDCC3 IGFL2 IGHMBP2 IGSF22 IGSF5 IKZF3 IKZF4 IL12A IL17D IL17RC IL1B IL2 IL20 IL20RA IL22RA2 IL37 IL6R IMMP1L IMMP2L IMPG2 INO80D IPO11 IQCF5 IQCF6 IRAG2 IRF1 IRF9 IRGQ IRX3 ISG15 ISM2 ISY1 ITGA11 ITGA2 ITGB6 ITK ITPRIPL2 JAZF1 JMJD1C JMJD4 KATNIP KCNC4 KCND1 KCNE1 KCNE3 KCNJ11 KCNJ15 KCNJ2 KCNK10 KCNK17 KCNK3 KCNMB2 KCNRG KCNU1 KCP KCTD19 KDM4A KDM4D KDM7A KDM8 KHDC3L KIAA0040 KIAA1210 KIAA1755 KIF12 KIF25 KIF9 KLB KLC4 KLF15 KLF18 KLF7 KLHDC8A KLHL13 KLK12 KLK14 KLK15 KLK4 KLK9 KMT5A KRABD3 KREMEN1 KRR1 KRT20 KRT222 KRT23 KRT25 KRT34 KRT71 KRT82 KRTAP17-1 KRTAP2-2 KRTAP3-1 KRTAP3-2 KRTAP4-1 KRTAP4-12 KRTAP4-6 KRTAP4-8 KRTAP4-9 KRTAP9-3 KRTAP9-8 KRTDAP LAIR2 LAMB4 LAMTOR1 LANCL3 LAP3 LARGE2 LARP4 LARP4B LASP1NB LBHD1 LCA5 LCE3D LCN10 LDLRAP1 LEMD1 LENG1 LGALS12 LGALS14 LGALS16 LGALS3 LGR6 LHFPL1 LHX5 LIMA1 LIMS1 LINGO3 LINS1 LMCD1 LMLN LOC100996750 LOC102723475 LOC728743 LOXHD1 LOXL4 LPA LPIN3 LRATD2 LRFN1 LRFN2 LRMDA LRR1 LRRC27 LRRC28 LRRC39 LRRC3B LRRC4 LRRC42 LRRC56 LRRC71 LRRC75A LSMEM1 LTAP1 LTBP4 LYLDT1 LYPD4 LYPD5 LYPD6 LYPD6B LYRM2 LYSMD1 LZIC MACF1 MAD2L1 MAD2L2 MAFK MAGEA3 MAGEB4 MAJIN MAMDC4 MANEAL MAP3K7CL MAPK15 MARCHF1 MARS2 MARVELD1 MARVELD2 MARVELD3 MATN3 MAVS MB MB21D2 MBD6 MBOAT2 MCEMP1 MCHR2 MCOLN3 MCTP2 MDH1B MECR MED19 MED20 MED30 MED6 MEDAG MEFV MEIOB MEIS3 METAP1D METRNL METTL16 METTL22 MEX3A MFAP3 MFAP5 MFRP MFSD11 MGAT4C MGST1 MICB MICOS10 MID2 MIIP MIMS2 MIXL1 MKI67 MKX MLANA MLXIP MMD2 MMP13 MMP17 MMP19 MMP24OS MMP28 MOB3C MOBP MORC2 MPEG1 MRC2 MRM1 MRO MROH2B MROH8 MRPL14 MRPL27 MRPL32 MRPL41 MRPL42 MRPL55 MRPS10 MS4A1 MS4A14 MS4A2 MS4A4A MSANTD4 MSRB3 MTBP MTFP1 MTHFS MTIF3 MTUS2 MUC12 MUC13 MUC17 MUCL3 MUTYH MVK MX1 MYF5 MYL2 MYLK MYMX MYO3A MYO5B MYO5C MYORG MYOZ2 MYPN MZF1 NAA38 NANOS3 NAPSA NARF NAT16 NAT2 NAV2 NCKAP1L NCOA3 NCR2 NDOR1 NDUFA11 NDUFAF6 NDUFAF8 NDUFB9 NEIL3 NEMP2 NEURL3 NEUROD6 NFAM1 NFATC2 NFATC3 NFKBID NFKBIZ NFRKB NHEJ1 NIBAN2 NICN1 NICOL1 NIFK NIP7 NIPAL1 NIPAL4 NKAIN4 NLRC3 NLRC4 NMI NMUR2 NOBOX NODAL NOM1 NOXO1 NPAT NPHP3 NPL NPR3 NPTX2 NR1H4 NR4A3 NR6A1 NRAS NRBP2 NRL NSMCE2 NT5C3A NTNG1 NUDT16 NUDT22 NUF2 NUP37 NUP62CL NUTM1 NUTM2B NUTM2F NXF3 NXPE3 NXPH3 NXT2 OAF OBP2B OCIAD2 ODAD3 ODF1 OGFOD2 OGFRL1 OOEP OPALIN OPN4 OPN5 OPTC OR12D2 OR14J1 OR1A1 OR1D5 OR1I1 OR2A7 OR2B3 OR2H1 OR3A3 OR51B2 OR51B4 OR51I2 OR51M1 OR52A1 OR6B1 OR8D2 ORC1 ORC4 ORMDL2 OST4 OTUB2 OTUD5 OTUD7B OTULIN OTX2 OVCA2 OVCH1 OVOL1 OXNAD1 P2RX2 P2RY10 P2RY4 P2RY6 P3R3URF P4HA3 PABPC1L PACC1 PALM3 PANK1 PANX2 PAPPA2 PARD3 PARN PARP14 PARP9 PARVA PASD1 PATE1 PATE2 PATL2 PAX7 PCDHB12 PCDHB16 PCDHB8 PCDHB9 PCED1B PCF11 PCP4L1 PDCD2L PDE10A PDE11A PDE3A PDGFB PDLIM1 PDP2 PDRG1 PDZD7 PEBP4 PERM1 PET100 PEX14 PFKFB1 PFKFB4 PFN4 PGA5 PGBD3 PGBD4 PGR PHACTR3 PHAX PHF19 PHF23 PHF6 PHF7 PHGR1 PHPT1 PHRF1 PI3 PIERCE2 PIGH PIGM PIK3AP1 PIK3IP1 PIP4P1 PIRT PKD1L2 PKHD1 PLA2G12A PLA2G12B PLA2G2A PLA2G2C PLAAT2 PLAAT3 PLAAT4 PLAAT5 PLAU PLCD4 PLCH1 PLEK PLEKHA7 PLEKHA8 PLEKHF2 PLEKHG3 PLEKHG4 PLEKHG5 PLEKHH1 PLG PLIN5 PLPP5 PLSCR1 PM20D1 PMP2 PMS2 PNLIPRP1 POC1A POC5 POLA2 POLR1G PON1 PON2 POSTN POU2AF1 POU5F1B PPARG PPCDC PPDPF PPDPFL PPEF2 PPFIBP1 PPHLN1 PPID PPM1E PPM1M PPM1N PPP1CB PPP1R13B PPP1R1B PPP1R3F PPP1R9B PPP3R2 PPT2 PRAC2 PRAMEF11 PRB3 PRB4 PRDM1 PRDM11 PRDM14 PRDM6 PRDM7 PRELP PRICKLE1 PRIMPOL PRKCG PRKG2 PRLHR PRM1 PRMT3 PRMT9 PROCA1 PROK1 PROKR2 PROSER2 PROSER3 PROX1 PRR18 PRR23D1 PRR23D2 PRR29 PRR32 PRSS1 PRSS12 PRSS58 PRTG PRXL2C PSAT1 PSD4 PSG11 PSG4 PSMB9 PSME2 PSMF1 PTAR1 PTBP1 PTGES3 PTH1R PTH2R PTPN21 PTPRU PTRHD1 PURG PYCARD PYROXD2 QSOX1 R3HCC1L RAB23 RAB38 RAB3B RAB9B RABL6 RAD51 RAD51D RAD54B RASA2 RASAL3 RASL10B RASSF4 RBAK-RBAKDN RBBP4 RBL1 RBMY1F RBMY1J RBP2 RBP5 RBSN RCAN3 RCOR2 RCSD1 RDH10 RDH12 REC114 REG1A RELL2 RELT REM2 RERG RETNLB RFESD RFLNA RFX2 RGMB RGS18 RGS22 RGS6 RHBDD2 RHD RHEX RHOJ RHOU RIC8B RIGI RIMBP3B RIMBP3C RIMKLA RIMS4 RIPK3 RNF112 RNF138 RNF141 RNF144B RNF151 RNF181 RNF212B RNF227 RNF31 RNF39 RNGTT RNPEPL1 ROBO4 ROMO1 ROPN1 ROPN1L ROR2 ROS1 RP9 RPAP2 RPGRIP1 RPL10A RPL11 RPL12 RPL17-C18orf32 RPL22L1 RPL23 RPL27 RPL28 RPL30 RPL35A RPL36 RPL37 RPL7A RPL7L1 RPP14 RPP25L RPP38 RPRD2 RPS10 RPS12 RPS13 RPS27A RPS3A RPS5 RPS6KA4 RPS7 RRP7A RRS1 RSAD2 RSBN1L RTBDN RTF2 RUNDC1 S100A1 S100A11 S100A13 S100A6 S100A7A S100A8 S100A9 S100P S1PR2 S1PR4 SAAL1 SACK1A SALL3 SALL4 SAMD13 SAMD15 SAMD9 SAMD9L SARNP SAXO1 SAXO5 SBSN SCARA5 SCARB2 SCGB2B2 SCGB3A2 SCML2 SCN10A SCN7A SCRG1 SCRN2 SCRT1 SDK2 SEC14L2 SEC14L3 SECTM1 SELENOK SELENOS SEMA4A SEMA4D SEPTIN2 SERF2 SERPINB10 SERPINF1 SF3B6 SFMBT1 SFN SFR1 SFRP2 SFT2D3 SFXN1 SGMS2 SGO2 SH2D5 SH3GLB2 SH3PXD2B SH3TC1 SHH SHISA2 SHISA4 SHKBP1 SHLD1 SHOC1 SHROOM3 SIGLEC5 SIK1 SKA3 SLC10A2 SLC11A1 SLC16A9 SLC17A4 SLC17A9 SLC1A7 SLC22A16 SLC22A31 SLC22A8 SLC25A19 SLC25A2 SLC25A20 SLC25A25 SLC25A30 SLC25A35 SLC26A2 SLC2A12 SLC30A2 SLC30A6 SLC35B4 SLC35D4 SLC35F4 SLC35F5 SLC37A2 SLC38A10 SLC38A12 SLC39A8 SLC3A1 SLC45A1 SLC45A3 SLC5A1 SLC5A7 SLC5A8 SLC60A2 SLC67A1 SLC6A19 SLC6A6 SLC7A13 SLC7A4 SLC7A6 SLC7A6OS SLCO5A1 SLITRK6 SLN SLX4 SMARCB1 SMG9 SMIM10L1 SMIM15 SMIM20 SMIM22 SMIM30 SMLR1 SMOC1 SMOX SMTNL1 SNRNP48 SNX1 SNX18 SOFU1 SOSTDC1 SOWAHC SOX2 SOX21 SOX5 SOX6 SOX8 SP3 SP6 SP8 SPACA7 SPATA13 SPATA16 SPATA18 SPATA31D1 SPATA31F1 SPATA31G1 SPATA31H1 SPATA4 SPATS1 SPCS3 SPEF2 SPEG SPG11 SPHKAP SPIN1 SPINK13 SPINK4 SPINK5 SPINT1 SPMAP2 SPMIP5 SPMIP9 SPN SPNS3 SPOCK3 SPP1 SPP2 SPRR1A SPRR2A SPRR2G SPRY3 SPSB4 SPX SQOR SRA1 SRGN SRL SRP14 SRPX2 SSBP4 SSTR2 SSX5 ST20-MTHFS ST3GAL1 ST6GALNAC4 ST7L STARD8 STARD9 STAT1 STAT2 STAT5A STK33 STMP1 STOX1 STRIT1 STUM STX11 STYX SUN5 SVEP1 SWT1 SYAP1 SYCE1 SYCE3 SYCN SYT6 SYTL2 SYTL3 SYTL4 SYTL5 TAF6L TAF7L TAGLN2 TAMALIN TAP1 TAS2R30 TAS2R4 TAS2R8 TASP1 TBC1D10C TBC1D14 TBC1D25 TBCC TBCCD1 TBX22 TBX5 TC2N TCEA3 TCEAL3 TCEANC2 TCF21 TCL1A TCOF1 TCTN2 TDP1 TDRD10 TEAD2 TEF TEKT4 TENT5B TEX101 TEX13A TEX264 TEX29 TEX35 TEX38 TEX47 TEX48 TEX51 TEX53 TF TFAP2D TFF1 TGIF1 TGIF2 TGIF2LY TGM3 TGM7 THBS1 THEM5 TICAM2 TICRR TIFA TIFAB TIGIT TIMELESS TIMM22 TIMP1 TIMP2 TINAG TKFC TLCD1 TLK2 TLR10 TLR3 TLR6 TM4SF18 TM6SF2 TM7SF2 TMC4 TMC8 TMCO2 TMCO4 TMED4 TMED6 TMEM114 TMEM120B TMEM125 TMEM128 TMEM139 TMEM143 TMEM144 TMEM14B TMEM150A TMEM150C TMEM154 TMEM156 TMEM171 TMEM174 TMEM179 TMEM179B TMEM18 TMEM184A TMEM185B TMEM198 TMEM201 TMEM203 TMEM204 TMEM205 TMEM207 TMEM218 TMEM223 TMEM225B TMEM229B TMEM230 TMEM234 TMEM242 TMEM273 TMEM41A TMEM45B TMEM53 TMEM60 TMEM86A TMEM87B TMEM92 TMEM98 TMIGD3 TMPRSS3 TMPRSS5 TMPRSS6 TMSB10 TNFRSF10A TNFRSF10D TNFRSF19 TNNI3 TNS2 TNS4 TNXB TOPORS TOR1AIP2 TP53INP1 TP53INP2 TPBGL TPCN2 TPRG1 TPST2 TRABD2A TRARG1 TRERF1 TRIM10 TRIM17 TRIM35 TRIM39 TRIM4 TRIM47 TRIM55 TRIM61 TRIM65 TRIM67 TRIM69 TRIM7 TRIP10 TRIQK TRMO TRMT10A TRMT10C TRMT61A TRPC7 TRPM6 TRPV2 TSLIG1 TSLIG2 TSPAN10 TSPAN16 TSPAN18 TSPAN4 TSSK2 TSSK6 TTC21A TTC32 TTC5 TTC7A TTLL12 TTLL4 TTLL9 TTR TTYH2 TUBB1 TWF1 TXNDC2 TYW5 U2AF1L4 UBASH3B UBE2D4 UBE2F UBE2T UBIAD1 UBXN10 UCP1 UEVLD UGT2A1 UGT2A2 UGT2B28 UGT3A1 ULK4 UNC13D UNC5CL UNK UPB1 UQCC6 USHBP1 USP28 USP44 USP45 USP49 USP5 VCF1 VCX2 VEGFC VEPH1 VGLL2 VIL1 VIM VIT VMA12 VMA21 VPREB3 VPS33A VPS37D VRK1 VRK3 VSIR WARS1 WARS2 WDFY1 WDHD1 WDR25 WDR27 WDR35 WDR5 WDR72 WDR81 WDR86 WDR89 WDR93 WFDC5 WFIKKN2 WNT16 WNT7B WNT8A WSCD2 XAGE2 XAGE3 XIRP1 XKR8 XKRX XPO4 XRN1 XTBD1 XXYLT1 YDJC ZACN ZBP1 ZBTB17 ZBTB37 ZBTB46 ZBTB47 ZBTB7B ZBTB9 ZC3H10 ZC3H18 ZCCHC12 ZCRB1 ZDBF2 ZDHHC5 ZFAT ZFP1 ZFP30 ZFP41 ZFP57 ZFY ZFYVE19 ZFYVE21 ZGLP1 ZIC4 ZKSCAN2 ZKSCAN7 ZNF10 ZNF142 ZNF146 ZNF174 ZNF175 ZNF180 ZNF225 ZNF232 ZNF236 ZNF251 ZNF268 ZNF277 ZNF280A ZNF284 ZNF296 ZNF311 ZNF343 ZNF385A ZNF385D ZNF407 ZNF414 ZNF418 ZNF419 ZNF425 ZNF426 ZNF43 ZNF444 ZNF446 ZNF461 ZNF469 ZNF502 ZNF503 ZNF507 ZNF510 ZNF528 ZNF540 ZNF546 ZNF550 ZNF551 ZNF552 ZNF555 ZNF557 ZNF579 ZNF592 ZNF594 ZNF598 ZNF621 ZNF628 ZNF630 ZNF653 ZNF664 ZNF664-RFLNA ZNF678 ZNF680 ZNF681 ZNF683 ZNF689 ZNF691 ZNF696 ZNF707 ZNF71 ZNF717 ZNF747 ZNF75D ZNF765 ZNF77 ZNF777 ZNF789 ZNF792 ZNF800 ZNF805 ZNF830 ZNF835 ZNF844 ZNF850 ZNF865 ZNF91 ZNRF4 ZSCAN12 ZSWIM3 ZSWIM9 ZYG11A ZZEF1

Column: mmc2.xlsx-Table_S5-Unnamed_60
Genes (2339): A1BG A1CF AAGAB ABCB1 ABCB10 ABCB5 ABCB8 ABCF1 ABCG5 ABCG8 ABHD11 ABHD12B ABHD18 ABHD4 ABI3 ABL2 ACAA2 ACBD5 ACD ACE ACE2 ACKR5 ACOD1 ACOT4 ACOX3 ACP3 ACP6 ACSF2 ACSS1 ACTL10 ACTR3C ACTRT2 ACY1 ADAD1 ADAM12 ADAM20 ADAM29 ADAM7 ADAMTS15 ADAMTS5 ADAMTS6 ADAMTSL1 ADCK1 ADCY4 ADGB ADGRF1 ADGRF4 ADGRG3 ADH1B ADH6 ADHFE1 ADIRF ADM2 ADPGK ADPRH ADRA1B ADRB3 AFF2 AGER AGMAT AGO1 AGR2 AGTRAP AIFM2 AIG1 AIM2 AIPL1 AK7 ALB ALDH1B1 ALDOB ALG10 ALG2 ALK ALPK1 ALPP ALS2CL AMBP AMER2 AMOTL1 AMT ANAPC1 ANGPTL3 ANKEF1 ANKRD13C ANKRD23 ANKRD24 ANKRD44 ANKRD54 ANKRD55 ANKS4B ANO2 ANO7 ANTXR2 ANXA2 ANXA2R AP1AR AP1B1 AP1M2 AP4S1 APAF1 APCS APOA1 APOA5 APOC2 APOH APOL4 AQP2 AQP5 ARG1 ARHGAP18 ARHGAP23 ARHGAP24 ARHGAP27 ARHGAP28 ARHGAP30 ARHGAP9 ARHGEF15 ARHGEF19 ARHGEF25 ARHGEF26 ARHGEF38 ARHGEF5 ARL4A ARL6IP6 ARL9 ARMC6 ARMH1 ARPC4 ASAH2B ASB4 ASB7 ASB9 ASCL2 ASCL3 ASCL5 ASF1B ASMT ASPDH ATAD3B ATOH8 ATP13A5 ATP1B4 ATP5MK ATP6V0A4 ATP7B ATXN1L ATXN3 AURKA AVPR1A B2M B3GAT3 B3GLCT B3GNT7 B4GALNT1 B4GALNT3 B9D2 BAAT BAG3 BAIAP2L1 BAIAP2L2 BANK1 BANP BARD1 BBS4 BCDIN3D BCL2L10 BCL2L12 BCL2L14 BCL2L15 BCL9L BCOR BCORL1 BDKRB2 BDNF BEND3 BFSP1 BFSP2 BICDL1 BICDL2 BIK BLACAT1 BLK BLOC1S2 BLOC1S4 BMP15 BMP2 BMP8B BNC2 BNIP1 BOC BORA BORCS6 BPIFA3 BPY2 BPY2B BPY2C BRCA1 BRCA2 BRF2 BRMS1 BRMS1L BRWD3 BSPRY BTG2 BTN3A1 BTN3A2 BTN3A3 BUB1 C11orf58 C11orf68 C11orf86 C12orf42 C12orf43 C12orf56 C17orf67 C18orf32 C18orf54 C19orf25 C19orf81 C1QA C1QC C1QTNF1 C1QTNF6 C1orf105 C1orf116 C1orf122 C1orf226 C1orf35 C1orf56 C20orf141 C20orf144 C20orf173 C20orf96 C21orf58 C21orf91 C2CD4A C2orf68 C3orf18 C3orf49 C4BPA C4orf17 C5AR2 C5orf34 C6 C6orf163 C6orf58 C8orf88 C9 C9orf152 C9orf40 CA1 CA13 CA14 CA5A CA5B CABLES1 CABP5 CACFD1 CACNA1G CACNA1H CACNG1 CALCOCO1 CALHM2 CALHM5 CALU CAMSAP3 CANT1 CAPN8 CAPNS2 CAPS CARD6 CARNS1 CASKIN2 CASP1 CASP10 CASP14 CASP5 CASP6 CASR CATSPERE CAV3 CBLN3 CBX3 CC2D1A CC2D2A CC2D2B CCDC110 CCDC120 CCDC148 CCDC150 CCDC169-SOHLH2 CCDC170 CCDC171 CCDC180 CCDC182 CCDC54 CCDC61 CCDC62 CCDC70 CCDC8 CCDC80 CCDC88C CCDC97 CCER1 CCHCR1 CCL13 CCL26 CCL28 CCNB2 CCR3 CCR4 CCRL2 CD101 CD14 CD160 CD180 CD1A CD1B CD226 CD244 CD247 CD276 CD300A CD36 CD3E CD4 CD40 CD40LG CD48 CD5 CD80 CD84 CD8B CD9 CD96 CDAN1 CDC25C CDC37L1 CDC42EP5 CDC45 CDC5L CDCA5 CDCA7L CDH17 CDH24 CDH3 CDIN1 CDK12 CDK15 CDK2 CDK3 CDKL1 CDX1 CEACAM21 CEACAM3 CELA1 CELSR3 CENPC CENPE CENPH CENPI CENPP CENPU CEP128 CEP152 CEP250 CEP55 CEP78 CEP85 CEP97 CER1 CES1 CFAP100 CFAP210 CFAP298-TCP10L CFAP300 CFAP36 CFAP418 CFAP52 CFAP73 CFAP74 CFAP90 CFAP91 CFAP92 CFAP96 CFAP97D1 CFC1 CFHR4 CFL2 CGN CGNL1 CHAC1 CHAD CHCHD10 CHEK1 CHI3L1 CHI3L2 CHIA CHMP3 CHMP4C CHODL CHRNA2 CHRNA6 CHRNB1 CHRNB2 CHRNB3 CHST12 CHST13 CHST5 CHURC1 CIB2 CIB4 CILP CIMAP1B CIMIP2B CIMIP4 CIP2A CISH CITED4 CKAP2L CLCC1 CLDN10 CLDN11 CLDN16 CLDN17 CLDN7 CLEC12B CLEC14A CLEC2D CLEC3A CLEC4M CLEC5A CLIC2 CLIC5 CLIC6 CLK2 CLN3 CLN5 CLPB CLPX CLSPN CMTM1 CMTM2 CMTM7 CNDP1 CNGB3 CNN2 CNN3 CNR2 CNTLN CNTN4 CNTRL COA8 COL10A1 COL12A1 COL13A1 COL14A1 COL3A1 COL4A4 COL4A6 COLEC12 COMMD10 COQ10A COQ8B CORIN COX15 CPA2 CPA3 CPA4 CPAP CPED1 CPLX1 CPN1 CPNE7 CPXM1 CPXM2 CR1L CRIP3 CRLF3 CRYBB1 CRYBG2 CRYGC CSDC2 CSH2 CSKMT CST11 CST9 CST9L CSTF1 CTAGE4 CTAGE8 CTHRC1 CTLA4 CTNNA1 CTSE CTSK CTSV CXCL10 CXCL8 CXCL9 CXXC4 CXorf38 CYLC2 CYP1A2 CYP2A6 CYP2A7 CYP2B6 CYP2C18 CYP2C9 CYP2D6 CYP2D7 CYP2F1 CYP2S1 CYP3A5 CYP4A22 CYP4Z1 CYP8B1 CYREN CYSLTR2 CYYR1 DAPL1 DARS2 DAW1 DAZL DBNDD1 DBR1 DCAF15 DCANP1 DCDC2B DCPS DCSTAMP DCTPP1 DCUN1D3 DDIAS DDIT4L DDX11 DDX19B DDX49 DDX54 DEDD DEFB119 DEFB121 DEFB132 DELE1 DENND10 DENND2C DERL2 DESI2 DFFA DHDDS DHRS11 DHRS9 DHX16 DHX32 DHX36 DIAPH1 DIAPH3 DIPK2B DIRAS1 DISP3 DMAC2L DMAP1 DMBT1 DMWD DNAH10 DNAH14 DNAI3 DNAJC16 DNAJC22 DNAJC30 DNAJC5B DNASE1L1 DNASE1L3 DNER DNMT3L DOK3 DOLPP1 DORIP1 DPEP2NB DPH3 DPH5 DPM2 DPPA4 DPPA5 DQX1 DRAM2 DRC1 DRC12 DRP2 DSC2 DSCC1 DTWD1 DTWD2 DTX1 DTX3L DUOXA1 DUOXA2 DYNLRB2 E2F1 E2F2 E2F4 E2F7 EARS2 EBP ECHDC1 ECHDC3 ECRG4 EDA EDAR EDDM13 EDIL3 EDN1 EEF1AKMT1 EEF2KMT EFCAB10 EGFL6 EGFLAM EGLN3 EHF EIF2AK2 EIF2B3 EIF2S3 EIF2S3B ELAPOR1 ELF3 ELFN1 ELL3 ELMOD3 ELOA ELP6 ELSPBP1 EMB EME1 EML4 EMSY EN2 ENAM ENHO ENKUR ENPP1 ENPP2 ENPP3 ENPP7 ENTPD2 ENTPD3 ENTPD7 EP400 EPM2A EPOR EPPIN EPSTI1 ERAP2 ERBB2 ERCC6 ERICH4 ERLIN2 ERLN ERMARD ERMN ERP27 ESCO2 ESPL1 ESRRB ETFDH ETFRF1 ETHE1 ETS1 ETV4 EVA1A EVC EVX1 EXO1 EXPH5 EYA3 EYS EZH2 F13B F2RL2 FABP1 FABP4 FAM107B FAM131C FAM149B1 FAM162A FAM174A FAM178B FAM20A FAM217A FAM222A FAM228B FAM24A FAM47C FAM81B FAM86B1 FAM9C FANCC FANCD2 FANCM FANK1 FBLIM1 FBLN7 FBXO42 FBXO5 FCAR FCMR FCRL2 FCRL4 FCRLA FDCSP FERMT3 FETUB FEZF2 FGF19 FGF23 FGF4 FGFBP1 FHIP1A FIBIN FIGN FITM1 FKBP7 FLACC1 FLI1 FLYWCH1 FMO1 FMO2 FNDC3B FOLR2 FOXA3 FOXB1 FOXN2 FPR3 FRAS1 FREM1 FREY1 FRK FRMD7 FSTL1 FUT2 FXYD1 FXYD4 FYB1 FYTTD1 FZD2 G6PC3 G6PD GALM GALNT14 GALR1 GAREM2 GATA2 GATA4 GATB GBGT1 GBP1 GBP3 GCFC2 GCG GCNT2 GCSAM GDF3 GDF9 GDPD5 GEMIN2 GEMIN5 GEN1 GFI1B GFPT2 GFRA1 GGCT GGT1 GHSR GINS1 GIP GJA5 GJB2 GJC1 GLDC GLDN GLIPR1 GLIPR1L1 GLT1D1 GLTP GLYAT GLYATL1 GLYCTK GMEB1 GMFG GMIP GNB3 GNB4 GNLY GOLGA6D GOPC GPA33 GPAT2 GPATCH2 GPC3 GPC6 GPD1 GPHA2 GPN1 GPR132 GPR15 GPR155 GPR173 GPR31 GPR50 GPR88 GPRC5A GPSM3 GPX3 GPX5 GPX8 GRAMD2A GRAP GRIP2 GRPEL2 GRPR GSG1L GSKIP GSPT1 GSTA1 GSTA3 GSTT4 GSX1 GTF2F2 GUCA1B GUCA1C GUCY2C GUCY2F GYPA GYPB GZMK GZMM H1-3 H1-7 H2AC18 H2AC19 H2AJ H2BC14 H2BC9 H2BW2 HACD3 HACD4 HACL2 HAO2 HAPLN1 HARBI1 HAS3 HAUS5 HBA2 HBB HBD HBE1 HBG2 HBS1L HCAR3 HDAC8 HDGFL1 HEATR1 HELLS HEMK1 HEXA HEY2 HHATL HIF1AN HINT3 HIPK2 HJURP HJV HKDC1 HLA-A HLA-B HLA-C HLA-DMB HLA-DOB HLA-DRB1 HLA-E HLA-F HLA-G HMBS HMGCS2 HMHB1 HMMR HNF1A HOMEZ HORMAD2 HOXC10 HOXC11 HOXC5 HPS6 HPSE2 HPX HRH4 HROB HS3ST5 HSD3B1 HSFX4 HTD2 HTN1 HYAL4 HYI ICE2 ICOSLG IDI2 IFFO1 IFI27 IFIT1 IFIT2 IFIT3 IFITM1 IFNA1 IFNA2 IFNA8 IFTAP IGDCC3 IGF1R IGFL2 IGHMBP2 IGSF10 IGSF5 IKBIP IKBKB IKBKE IL12A IL13 IL16 IL17RC IL2 IL20 IL20RA IL20RB IL21 IL22RA2 IL2RA IL2RB IL2RG IL33R IL36B IL37 IL6 ING1 INHBC INPP5J INSL3 INSL4 INSL5 INTS6L IQCF6 IQCK IRF1 IRF4 IRF6 IRF9 IRGQ IRX3 ISG15 ISG20L2 ISX ISY1 ISY1-RAB43 ISYNA1 ITGA10 ITGA11 ITGA2 ITGA2B ITGAM ITGAX ITGB7 ITIH3 ITIH6 ITK ITM2A IVD IZUMO2 JAZF1 JMJD1C JMJD6 JRK KATNA1 KATNIP KBTBD8 KCNE1 KCNJ14 KCNJ15 KCNK16 KCNK17 KCNMB2 KCNRG KCNU1 KCP KCTD4 KDELR3 KDF1 KDM4D KDM7A KHDC3L KIAA0040 KIAA1210 KIAA1755 KIAA1958 KIF20B KIF25 KIF2B KIF4A KIF9 KIFC3 KIR2DL1 KIR2DS4 KLB KLHL13 KLHL18 KLK12 KLK14 KLK2 KLRB1 KLRD1 KMT5A KNL1 KNOP1 KNTC1 KRABD1 KRABD3 KRR1 KRT17 KRT25 KRT34 KRT6A KRT6B KRT71 KRT74 KRT75 KRT81 KRT82 KRT84 KRTAP1-5 KRTAP17-1 KRTAP19-3 KRTAP2-2 KRTAP3-1 KRTAP4-1 KRTAP4-2 KRTAP4-5 KRTAP4-6 KRTAP4-7 KRTAP4-8 KRTAP9-3 KRTAP9-4 KRTAP9-8 KYAT1 L3MBTL2 LALBA LAMA5 LAMB4 LAMP3 LAMTOR1 LANCL3 LAP3 LARP4 LATS1 LCA5 LCMT2 LCN8 LCT LDAF1 LDHAL6B LECT2 LEFTY1 LEMD1 LENG1 LGALS12 LGALS14 LGALS16 LGALS8 LGI3 LGR6 LHCGR LHX4 LHX5 LILRA1 LILRA3 LIMA1 LIMS1 LIN7A LINS1 LIPC LIX1 LMAN1 LMAN1L LMF2 LMLN LNX2 LOC100533997 LOC102723475 LOC102723655 LOC112267881 LOC728743 LOX LOXHD1 LOXL3 LPA LPGAT1 LRATD2 LRFN1 LRG1 LRP5 LRRC17 LRRC28 LRRC39 LRRC3B LRRC46 LRRC55 LRRC56 LRRC75A LSMEM1 LTAP1 LTBP2 LTV1 LUM LXN LY6G6C LYG1 LYLDT1 LYPD4 LYPD5 LYPD6 LYPD6B LYRM2 LYSMD1 MAB21L2 MACF1 MACO1 MAGEA9 MAGEA9B MAGEB4 MAGEC1 MAGI1 MAJIN MANEAL MAOA MAP1LC3C MAP3K7CL MAP4K1 MAPK15 MAPK7 MAPKAPK3 MARCHF1 MARS2 MARVELD2 MASP1 MASP2 MATN3 MAVS MB MB21D2 MBD3 MBD6 MBIP MC1R MCM8 MCOLN3 MCTP2 MCU MDH1B MEAK7 MECR MED19 MED20 MED30 MED6 MEDAG MEFV MEIG1 MEIOB MEIS3 MELK METAP1D METTL16 METTL17 MEX3A MEX3C MFAP4 MFAP5 MFNG MFSD11 MFSD8 MICALL1 MICB MICOS10 MID2 MIIP MIMS1 MIMS2 MINDY4B MIOX MISP MITF MIX23 MKX MLANA MLF1 MLKL MLPH MLXIP MMD2 MMP13 MMP17 MMP19 MMP2 MMP24OS MMP28 MMP8 MOBP MOGAT2 MOGAT3 MORC2 MORN2 MORN5 MOV10 MPEG1 MPHOSPH6 MPIG6B MPL MPO MRC2 MRGPRF MRLN MRM1 MROH8 MRPL52 MS4A14 MS4A2 MS4A4A MS4A6A MSRB1 MSRB3 MST1R MT1E MT1X MTBP MTFP1 MTHFR MTHFS MTMR8 MTSS1 MUCL3 MUTYH MVK MX1 MX2 MXRA8 MYD88 MYEOV MYF6 MYH1 MYH14 MYH2 MYH7B MYH8 MYL2 MYL5 MYMX MYO3A MYOCD MYORG MYPN MZF1 N4BP1 NAA20 NAA38 NAALADL2 NABP1 NALF2 NANP NAPSA NARF NAT1 NAT16 NAT2 NAT8 NAT9 NCAPH NCK1 NCOA3 NCR1 NCR2 NCR3 NDFIP2 NDST4 NDUFA12 NDUFAF1 NDUFB9 NDUFS8 NEDD4 NEIL3 NEK10 NEK11 NEMP2 NEURL3 NEUROD4 NEUROD6 NFAM1 NFATC1 NFATC3 NFKBID NFRKB NHLH1 NHSL1 NIBAN2 NICN1 NICOL1 NIFK NIP7 NIPAL1 NKAIN4 NLE1 NLN NLRC3 NLRC4 NLRC5 NLRP1 NLRX1 NMD3 NMI NMNAT3 NNAT NOD1 NODAL NOG NOX4 NPAT NPC1L1 NPHS2 NPR1 NPY4R2 NPY5R NR1H4 NR1I3 NR2E3 NRIP3 NRL NRM NSMCE2 NTSR2 NUDT22 NUF2 NUP54 NUP62CL NUP88 NUTM1 NUTM2B NUTM2F NUTM2G NXF3 NXPE3 NXPH3 NXT2 OAF OAS3 OBP2A OCIAD2 OCM2 ODAD2 ODF1 OLFML1 OLFML2A OLIG1 ONECUT2 OOEP OPALIN OPN5 OPTC OR10H3 OR10J1 OR12D3 OR1D5 OR1E1 OR1E2 OR2A7 OR2B3 OR2C1 OR2H1 OR2H2 OR3A3 OR4F21 OR51B4 OR51B5 OR51B6 OR51I1 OR51I2 OR52A1 OR5I1 OR5V1 OR6B1 OR7C1 OR7C2 OR8D2 ORAI2 ORC1 ORC4 OSM OTC OTULIN OTX2 OVCH1 OXNAD1 P2RX2 P2RY10 P2RY4 P2RY6 P3R3URF P4HA3 PABIR1 PABPC1L PACC1 PAGE2B PANX2 PAPPA PAQR5 PARD3 PARP14 PARP9 PATE2 PATL2 PAWR PAX7 PBXIP1 PCDHB1 PCDHB12 PCDHB3 PCDHB8 PCDHB9 PCED1B PCF11 PCP4L1 PCSK4 PCYT1A PDAP1 PDCD2L PDE10A PDE11A PDGFB PDGFC PDIK1L PDLIM5 PDP2 PDPR PDZD7 PEAR1 PEBP4 PENK PERM1 PEX14 PF4 PFKFB1 PFKFB4 PFN4 PGA4 PGA5 PGAP2 PGBD3 PGLYRP2 PHACTR3 PHAX PHETA2 PHF6 PHF7 PHGR1 PHRF1 PIAS2 PID1 PIERCE2 PIGH PIP5K1A PKD1L2 PKHD1 PKLR PKP1 PKP2 PLA1A PLA2G1B PLA2G2A PLA2G4F PLAA PLAAT3 PLAAT4 PLAC8 PLAC9 PLAU PLB1 PLCD4 PLCH1 PLEK PLEKHA7 PLEKHA8 PLEKHF1 PLEKHF2 PLEKHG3 PLEKHG4 PLEKHG4B PLEKHH1 PLEKHM3 PLG PLPP5 PLS1 PM20D1 PMFBP1 PNLIPRP1 PNMT PNRC2 POC1A POC5 POGLUT1 POLA2 POLB POLR1B POLR1G POLR2C PON1 POU2AF1 POU5F1 POU5F1B PPARG PPCDC PPDPFL PPEF2 PPFIBP1 PPID PPM1E PPM1M PPM1N PPP1R14A PPP1R14D PPP1R1C PPP1R2B PPP1R3A PPP1R3B PPP2R3A PPP2R5E PPP3CC PPP3R2 PPT2 PRAMEF11 PRAMEF12 PRAMEF13 PRAMEF14 PRB3 PRB4 PRDM1 PRDM11 PRDM14 PRDM5 PRDM7 PRF1 PRG2 PRICKLE1 PRIMPOL PRKD3 PRKG2 PRLHR PRM1 PRMT9 PRND PROCA1 PRODH2 PROK1 PROM1 PROSER2 PROSER3 PROX1 PRR15L PRR18 PRR23D1 PRR23D2 PRR29 PRR3 PRR32 PRR5 PRSS1 PRSS12 PRSS3 PRSS8 PRTG PRXL2C PSG11 PSG2 PSG6 PSG9 PSMB8 PSMB9 PSMD13 PSMF1 PSPN PSTPIP2 PTCD1 PTGER2 PTGER3 PTGES3L PTGFR PTGIS PTH1R PTPN14 PTPN18 PTPN21 PTPN22 PTPRU PVR PXMP4 PYCARD QSOX1 R3HCC1L RAB27A RAB38 RAB3D RAB3IP RAB40A RAD1 RAD18 RAD21L1 RAD51 RAD51D RAD9A RAI14 RALGAPB RANBP17 RARRES2 RASAL3 RASGRP2 RASL11A RASSF3 RASSF6 RASSF9 RBBP4 RBBP8 RBKS RBMS2 RBMY1F RBMY1J RBP5 RCCD1 RCHY1 RCOR2 RCSD1 RCVRN RD3 RDH10 RDH12 REC114 REEP6 REG1A REG4 REM1 REM2 RETNLB REXO4 RFESD RFLNA RFX1 RGR RGS18 RGS22 RGS6 RGSL1 RHAG RHD RHEX RHO RHOJ RHOU RIC8B RIGI RNASEL RNF103-CHMP3 RNF122 RNF125 RNF141 RNF144B RNF151 RNF17 RNF181 RNF183 RNF212 RNF212B RNF227 RNF39 RNPEPL1 ROBO4 ROMO1 ROPN1 ROPN1L ROR2 RPAIN RPGRIP1 RPH3AL RPL11 RPL17-C18orf32 RPL22L1 RPP14 RPP38 RPRD2 RPS6KA4 RRP12 RRP7A RRS1 RSAD2 RTBDN RTF1 RTN4RL2 RUNDC1 S100A7 S100A8 S100P S1PR2 SAA2-SAA4 SAA4 SAAL1 SACK1A SACK1D SACK1F SAG SAGE1 SALL4 SAMD13 SAMD15 SAMD9L SARDH SARM1 SAXO5 SAXO6 SBSN SBSPON SCARA5 SCARB2 SCGB2A1 SCGB2B2 SCGB3A2 SCML2 SCN10A SCN7A SCN9A SCNN1G SCO1 SCO2 SCOC SCP2D1 SCRN2 SCUBE3 SDAD1 SDC1 SDF4 SDHAF4 SDK2 SDR16C5 SEC13 SEC14L2 SEC14L3 SELENOK SELL SEMA4D SEMA4G SENP5 SERAC1 SERF2 SERPINA1 SERPINA2 SERPINA4 SERPINB2 SERPINF1 SERPINF2 SERTAD1 SETDB2 SF3A1 SF3A2 SF3B6 SFMBT1 SFN SFR1 SFT2D1 SFTA2 SFXN1 SGO2 SH3BP1 SH3PXD2B SH3RF1 SH3TC1 SHH SHISA6 SHQ1 SHROOM1 SIKE1 SIN3A SIRT5 SIX4 SLAMF1 SLAMF7 SLC10A2 SLC11A1 SLC12A8 SLC13A2 SLC14A2 SLC16A4 SLC1A5 SLC1A7 SLC22A1 SLC22A12 SLC22A14 SLC22A16 SLC22A31 SLC22A8 SLC22A9 SLC23A3 SLC24A2 SLC25A1 SLC25A19 SLC25A20 SLC25A30 SLC25A34 SLC26A2 SLC26A7 SLC2A11 SLC2A2 SLC2A5 SLC2A8 SLC2A9 SLC30A2 SLC30A5 SLC30A6 SLC33A1 SLC35D4 SLC35E1 SLC35F4 SLC35F5 SLC37A2 SLC38A10 SLC38A12 SLC45A2 SLC46A1 SLC4A9 SLC5A10 SLC5A2 SLC5A7 SLC60A2 SLC67A1 SLC67A2 SLC6A13 SLC6A19 SLC7A13 SLC7A6 SLC7A6OS SLCO5A1 SLN SLX4 SLX4IP SMAD4 SMG8 SMG9 SMIM15 SMIM30 SMLR1 SMOX SMTNL1 SNRNP40 SNRNP48 SNRPC SNRPD1 SNUPN SNX13 SNX33 SOAT2 SOCS3 SOHLH2 SOSTDC1 SOX17 SOX5 SOX6 SOX7 SOX8 SP1 SP110 SP6 SP8 SPACA7 SPAG11A SPAG4 SPATA12 SPATA13 SPATA18 SPATA21 SPATA31D1 SPATA31G1 SPATA31H1 SPATA4 SPATA9 SPC25 SPDL1 SPEF2 SPEG SPHKAP SPIB SPICE1 SPINK4 SPINK5 SPINK7 SPMIP5 SPMIP9 SPN SPNS3 SPOCK3 SPRR2A SPRR2G SPRY3 SPTLC3 SPTY2D1 SPX ST20-MTHFS ST7L STARD5 STARD8 STAT1 STAT2 STEAP4 STIMATE STK16 STK33 STOX1 STRA6 STYK1 STYX SUMF1 SUN5 SUSD2 SUV39H1 SVEP1 SWT1 SYCE1 SYCP1 SYNE2 SYNJ2BP SYNPO2L SYS1 SYT6 SYT8 SYTL4 SYTL5 SZT2 TAAR2 TACSTD2 TAF1B TAF6L TAF7L TAGLN2 TAP1 TARP TAS2R30 TAS2R4 TAS2R7 TAS2R8 TAT TATDN1 TATDN2 TBC1D10C TBC1D9 TBCC TBCCD1 TBCK TBX10 TBX19 TBX22 TBX5 TBXA2R TBXT TC2N TCEAL3 TCEAL7 TCL1A TCN1 TCOF1 TCP10L TCTN2 TDP1 TDRD10 TEAD1 TENT5A TENT5B TES TET1 TEX101 TEX13A TEX26 TEX264 TEX38 TEX47 TEX53 TF TFCP2L1 TFDP2 TFF1 TFF2 TFPT TGIF2LY TGM3 TGM7 THAP11 THAP6 THAP8 THBS3 THRSP TICRR TIFA TIFAB TIGD7 TIGIT TIMM22 TIMM23B TINAG TINCR TLCD1 TLCD3A TLCD5 TLR10 TLR8 TM6SF2 TM7SF2 TMC5 TMCO2 TMCO4 TMED6 TMEM100 TMEM125 TMEM128 TMEM139 TMEM143 TMEM144 TMEM14B TMEM150C TMEM154 TMEM171 TMEM174 TMEM179B TMEM185B TMEM203 TMEM209 TMEM213 TMEM216 TMEM218 TMEM220 TMEM223 TMEM225 TMEM225B TMEM229B TMEM230 TMEM238 TMEM242 TMEM265 TMEM273 TMEM31 TMEM40 TMEM41A TMEM45B TMEM53 TMEM54 TMEM60 TMEM71 TMEM86A TMEM8B TMEM92 TMEM98 TMPRSS11E TMPRSS4 TMPRSS6 TMTC4 TMUB1 TNFAIP6 TNFRSF10A TNFRSF10D TNFRSF19 TNFRSF6B TNS2 TOR4A TP53INP1 TP53INP2 TP53TG3 TP53TG3B TP53TG3C TP53TG3E TP53TG3F TPCN2 TPD52L3 TPK1 TPST2 TPTE TPX2 TRABD2A TRARG1 TREML2 TRERF1 TRH TRHDE TRIM10 TRIM15 TRIM29 TRIM31 TRIM34 TRIM35 TRIM39 TRIM4 TRIM42 TRIM46 TRIM50 TRIM55 TRIM6 TRIM6-TRIM34 TRIM61 TRIM67 TRIP10 TRMO TRMT10A TRMT61A TRPC5OS TRPC7 TRPV2 TRUB1 TSHZ2 TSLP TSNARE1 TSPAN10 TSPAN12 TSPAN16 TSPAN18 TSPAN4 TSSK2 TSSK4 TSSK6 TTBK1 TTC12 TTC21A TTC29 TTC32 TTC7A TTK TTLL12 TTLL9 TTPAL TTR TTYH2 TXLNB TYR UBASH3B UBE2D1 UBE2D4 UBE2T UBIAD1 UBLCP1 UBOX5 UBXN10 UEVLD UGT1A1 UGT1A10 UGT1A3 UGT1A4 UGT1A5 UGT1A6 UGT1A7 UGT1A8 UGT1A9 UGT2A1 UGT2A2 UGT3A1 ULK4 UNC5CL UNK UPB1 UPK2 UPP2 URGCP USH1C USP21 USP28 USP29 USP49 USP5 USP51 USP54 VAMP8 VAV1 VAV2 VCX2 VENTX VIPR2 VMA12 VMA21 VMA22 VPREB3 VPS25 VPS33A VPS37D VRK1 VSIG1 VTN VWA5A WARS1 WARS2 WDCP WDR27 WDR5 WDR72 WDR77 WDR81 WDR86 WDR89 WDR93 WEE1 WFDC5 WFIKKN2 WIZ WNT10B WNT6 WNT7B WSCD2 XAGE2 XIRP2 XKR8 XKRX XPO4 XPO7 XRN1 XTBD1 ZACN ZBED2 ZBED3 ZBED6 ZBED8L ZBTB25 ZBTB46 ZBTB48 ZBTB8A ZC2HC1C ZC3H10 ZC3H12C ZC3HC1 ZCRB1 ZDBF2 ZDHHC1 ZDHHC20 ZDHHC24 ZFAND4 ZFAT ZFP30 ZFP57 ZFP82 ZFY ZFYVE26 ZGLP1 ZIC3 ZKSCAN7 ZNF107 ZNF142 ZNF174 ZNF19 ZNF2 ZNF200 ZNF214 ZNF215 ZNF225 ZNF232 ZNF233 ZNF235 ZNF236 ZNF256 ZNF268 ZNF277 ZNF280A ZNF283 ZNF284 ZNF296 ZNF311 ZNF337 ZNF384 ZNF385D ZNF404 ZNF407 ZNF418 ZNF419 ZNF426 ZNF43 ZNF444 ZNF446 ZNF449 ZNF461 ZNF502 ZNF511 ZNF528 ZNF546 ZNF552 ZNF554 ZNF555 ZNF566 ZNF567 ZNF577 ZNF579 ZNF585B ZNF589 ZNF593 ZNF598 ZNF615 ZNF662 ZNF664 ZNF664-RFLNA ZNF668 ZNF669 ZNF678 ZNF681 ZNF683 ZNF691 ZNF707 ZNF717 ZNF736 ZNF740 ZNF747 ZNF75D ZNF765 ZNF775 ZNF777 ZNF780B ZNF785 ZNF805 ZNF823 ZNF835 ZNF844 ZNF850 ZNRF1 ZNRF4 ZSCAN12 ZSCAN22 ZSCAN31 ZSCAN5A ZZEF1
